Gene lists read by software from the paper's tables and supplementary files (Rummagene). Names were converted to human gene symbols, whatever the organism studied; row order is not kept.

Genes (6): DOCK8, ESRP1, MPRIP, PLXNB2, SLC50A1, ZMYND11
Column: v1.xml-Table_2-Gene

Paper: PMC5518754
